Paper: PMC9109364 (part 6 of 6)
Gene lists read by software from the paper's tables and supplementary files (Rummagene). Names were converted to human gene symbols, whatever the organism studied; row order is not kept.

Column: 12931_2022_Article_2046.nxml--Gene_symbol
Caption: Combined exposure to TNFα and IFNγ significantly increased the expression of 1951 and decreased **2**  Gene Expression of Notable Corticosteroid Insensitive GenesLog2 Fold ChangeCCL5CCL8CD38CXCL10CXCL11CXCL9IRF8ISG15Orai1VCAM1
Genes (9): CD38, CXCL10, VCAM1, IRF8, CXCL11, ISG15, CCL5, CCL8, CXCL9
